Gene lists read by software from the paper's tables and supplementary files (Rummagene). Names were converted to human gene symbols, whatever the organism studied; row order is not kept.

Genes (6): ARID1A, CDKN2A, KRAS, RNF43, SMAD4, TP53
Column: ccr-22-3526_supplemental_table_2_suppts2.xlsx-B1-samples-Unnamed_5
Caption: ctDNA point mutation variants in baseline samples  Click here for additional data file

Paper: PMC10068442
